Paper: PMC11469290
Source: Rummagene, which extracts columns of genes from supplementary tables. Genes are given as human symbols even where the study used another organism, and not in the table's order.

Column: ADHM-12-2301571-s001.pdf-0-Gene
Genes (6): CCL2, CDH5, KDR, MRC1, NOS3, PECAM1
